Source: Rummagene, which extracts columns of genes from supplementary tables. Genes are given as human symbols even where the study used another organism, and not in the table's order.

Genes (8): PSCA, ANKRD50, EML4, WASF2, APOBEC2, PTGER4, ERAP1, DTX4
Column: main.nxml-Table_1-Gene

Genes (10): PHGR1, MUC1, HLA-A, SLC50A1, PSCA, HLA-B, PTGER4, ADAR, ZBTB7B, WASF2
Column: mmc1.pdf-4-Gene; mmc8.pdf-20-Gene

Genes (5): HFE, CKS1B, GCHFR, C7, GLMP
Column: mmc1.pdf-5-Gene; mmc8.pdf-21-Gene

Genes (1235): RGS10, UCP2, PCSK6, PLEK, ELAPOR1, COL4A2, YPEL5, MUC6, TSC22D3, MYH11, SSR3, SLC60A1, C1S, FCGR2A, MT-ND1, NCOA3, LGALS1, RAMP2, LILRB2, NDUFB2, TENT5C, CD81, KLF4, ALDOB, MNDA, CXCR4, IL1B, H2BC5, BBLN, ANXA1, SLC5A1, RESF1, PRDX4, PLAC8, IL18, EREG, PYHIN1, CLEC10A, ACAT1, NDUFA1, KLF5, SDC2, BTK, GSN, RNF19A, PDE4C, CNN3, VSTM2L, MT-ND3, KLK11, GSTA1, PRF1, FPR1, BCAS2, SLCO2B1, ATP5F1C, FAM3B, TNFAIP3, COL3A1, PAM, TBC1D4, SH3BP5, AZGP1, SLC4A4, SELP, CD8A, TUBA1A, CLU, MT1E, ACSL4, DPT, TACC1, CAVIN2, SPI1, TFF2, CD27, FN1, LY6E, RAP1GAP, CCN1, MECOM, PDGFRA, COL5A2, BMPR2, MGLL, GLOD4, PLK2, THBS1, TNFRSF1B, AQP5, HLA-DQA2, ANXA4, IL1R1, XBP1, CSTA, HLA-DMB, ID2, FCER1A, NUPR1, CD163L1, PIM2, MLPH, NFE2L2, MMP12, COX4I1, DUSP5, PGA3, UQCRFS1, CXCR6, PRSS23, ATP5MC1, UGT2B15, CREM, KDR, FER, P4HB, SRGN, APBB1IP, NCOR2, BAIAP2L2, IRF4, PTAFR, BACE2, BPIFB1, CAVIN1, REG3A, HLA-DRB5, ICAM2, FAM107A, SPINT2, NRP1, COX7B, GLCCI1, RBP4, VAT1, NOTCH3, VCL, TM9SF3, CLIC6, CES2, ARHGEF6, CD79B, PLEKHO1, HLA-DRB1, BASP1, LPCAT2, CD3D, RPS27, SLC25A3, TM4SF5, PDIA4, FOXQ1, MT-ND4, SLC25A37, EIF1B, MYO5C, PCSK1N, ARHGAP29, EDIL3, PSCA, GIMAP4, UBE2J1, MT-CO2, JAML, AKR1B10, PLAT, ID3, SOX9, LAMB1, ERGIC1, MXRA5, SPARCL1, FYN, GALE, CALCRL, SPARC, HSPG2, HSPA1B, G0S2, SPDEF, CRISPLD2, TGFBI, H3-3B, MT-CO3, FOS, CHGB, GRN, NFIX, C11orf96, LITAF, CPS1, KIT, RFX6, JCHAIN, LGALS9, PNRC1, GPR183, CTSL, TNFSF10, EMILIN1, ECSCR, CEBPD, SLA, ITGA8, SULT1C2, HDC, CALD1, MTTP, RGMB, TRNP1, CHIA, CTLA4, TIMP2, ADGRE2, CCL4, MS4A4A, MAOA, PSAP, CTSZ, SYNPO2, CYYR1, MKI67, SFRP5, COL1A1, CD79A, SEC14L1, MUCL3, PIK3AP1, PBX1, CAV1, KCNE2, DNAJA1, JAG2, ARPC1B, CTNNBL1, ATP5PO, TMEM47, TNFRSF17, H1-2, MBNL1, THBD, COL6A1, CCKBR, TMPRSS15, IFITM2, PCSK5, FAM171B, GATA2, C5AR1, HVCN1, ITGAX, COL15A1, GZMM, ATP5MK, SDHB, TM4SF1, PTGS2, WIPF1, NFIB, LY86, TMEM100, SERPINA1, RHEX, DST, PAIP2B, CYBB, WFDC2, CD7, TGFBR2, MMRN1, CYC1, PDCD1, QDPR, ACAP1, TIGIT, NINJ1, NKG7, CXCL14, CD53, PRSS3, IER5, ESRRG, CXCL12, MDH1, IFI27, DSTN, JUND, SPINK1, MANF, MAOB, PEBP1, DNAJB1, SPCS2, GOLM1, MT1X, HSD17B2, AQP9, SAMSN1, LBH, RHOH, FER1L6, FLT1, TYROBP, NR4A1, PAPPA2, FKBP2, ZFP36, STK17B, HBEGF, IGFBP5, CCDC88A, NEUROD1, EDNRB, PTF1A, VIL1, CPVL, SLC18A2, ITIH5, CFTR, BANK1, TBX2, CST7, ACTA2, EFNB2, FGD4, CD4, GHRL, COX7A2, CDC42BPA, STAB1, CD8B, APOE, PDGFD, LCN2, ABCA8, TENT5A, MT1F, HDLBP, LSP1, RAMP3, INSM1, PDGFRB, KIF1A, APOD, COX8A, LST1, AKR7A3, ECE1, PHGR1, CD6, EVL, TPSB2, RGS2, IGFBP3, TCIM, SERPINB6, PKIB, TCF4, CALHM6, ARL4C, CSF1R, ARL5B, RBP5, APLP2, RPL30, OSBPL8, HHIP, KRT8, SLC25A4, IGFBP2, CD163, SLC4A7, IL33, SELENOS, SIRPG, LYZ, EPAS1, LAMA4, PRDX2, NECTIN3, MPC2, PTN, FCER1G, ABCC3, PTPRB, FLNB, CD37, FABP1, LAPTM4A, VILL, HYAL2, MPEG1, UQCRQ, MEF2C, ST18, ACSL1, DNASE1, KLF6, IL2RG, SAMHD1, NNMT, RAI14, LYN, VSTM2A, LCK, TMEM88, MME, CD247, P2RX1, C1QA, KCND3, LGALS2, SELENOW, ICAM1, PLA2G7, SFN, KRT20, CDC42EP1, WARS1, CD1C, LY9, MISP, BEX1, FABP4, IL2RB, PAX5, TMC5, AQP1, MAFB, NUCB2, RPS29, APLNR, NSG1, TSPAN7, ENHO, NICOL1, TNFRSF4, HCK, FSTL1, CSRP1, C2CD4B, BHLHE40, CA9, MARCKS, LTF, SLC44A4, SCGN, TCN1, HEG1, HLA-DMA, FHL1, OLFML3, CAPN9, SERPINB1, NDUFA5, ERLN, S1PR1, PROX1, IL6ST, BMP2K, ANXA10, TSPAN8, DMBT1, SCIMP, BLK, MICALL2, C12orf75, AIF1, TPM4, LIMCH1, COTL1, STMN1, S100P, CD320, CXCR5, ZG16B, COL1A2, PFN2, SELL, SUCLG1, WWTR1, SGK1, ITGA1, AGR2, LTBP2, IFITM3, ITM2A, GPNMB, MUC1, PCOLCE, CD74, DSP, SOX18, SH3BGRL3, CXCL17, HLA-DQB1, DUSP23, SPTBN1, ITGB2, FUCA1, AMN, IL1RN, HES1, RGS5, GFRA3, IKZF3, GZMA, NFKBIA, FXYD3, RGCC, CD83, CTSB, IGF1, COL6A2, ISG20, PCSK1, SP140, SDC4, RAB27B, SYNPO, F3, ENAH, MYO1B, KHK, KANK2, TMEM176A, SP110, SYTL2, SLCO2A1, GPX2, TIMP1, HS6ST1, ACADVL, ARSD, LPP, FAM162A, IGSF6, MMP2, LIPF, PITX1, ARHGDIB, KCNK3, GADD45A, SPIB, FCGBP, HCST, LIFR, VWA5A, NQO1, REG4, SOD3, ALDH3A1, FCRL1, DHRS11, GKN2, PIK3R3, MFGE8, CD38, GBP5, COX5B, SULF1, CD34, ITM2B, ADRB2, CLDN5, CDKN1A, BATF, SOX4, CKB, MT1H, CCND1, KRT18, SELENOP, LEPR, MT-ATP8, RNF130, BTG1, SULT2A1, CD9, GHITM, IGFBP7, LHX5, STARD10, MYO6, DGKD, ELF1, SEMA3G, REP15, KIF5C, CD63, ZEB2, RBP2, CTSD, RAB3C, SELENBP1, SDF2L1, VCAN, COX7C, CLPS, EDNRA, CHCHD10, SMIM22, POLR1F, RERGL, UQCRB, ETS2, ADAMDEC1, PIGR, PALMD, CYGB, CYBA, ANPEP, CCL3L1, PLIN2, MGP, EMP2, SPOCK2, MDK, FLNA, COL18A1, DPEP1, ARL14, SPCS1, MT-CO1, EMP1, FGR, LMO4, DUSP1, EPHB3, MYCT1, CA4, TCEA3, KCNMB1, CTSS, SSR4, LAMB3, APOC1, MPC1, CCL25, SLC6A19, RFLNA, CDH17, RNASET2, SULT1A1, PRCP, ESAM, FKBP11, PTGS1, LMO2, CD14, CCL2, CDH5, PTPRN, CDH11, LGMN, ELF3, ITGB1, MACROH2A1, CLIC2, ANKRD36C, EAF2, RIMBP2, MT-ND4L, CDHR5, CCL5, SWAP70, IL32, TNF, PABPC4, PTCH1, LDLR, ADAP2, GPRIN3, RHOB, CDH1, RIPOR2, CD52, HLA-DPB1, GPR160, NID1, RORA, LAPTM5, PRDX6, SMAP2, LTB, CLIC4, SUB1, PTPN7, BIRC3, HPGDS, ASAH1, COX5A, ADIRF, ATP5PF, ALDH1A1, JAG1, VSIG1, CFD, NAMPT, ARGLU1, PLXNB2, REXO2, GALNT7, ITGAL, VSIG2, EGFL7, HSPB1, LCP2, EMCN, HS3ST1, S100A6, DNAJB9, SELENOK, CAPN8, WFDC1, DUSP2, REV3L, TESPA1, TREM1, NPNT, SPATS2L, PRDX5, PBXIP1, MT1G, GMFG, ANGPT1, TTR, FMOD, CTSG, CD82, PLPP1, PLTP, PTPRC, FCMR, BEX3, USH1C, GNG7, TMEM97, SCG5, MS4A8, MYOCD, SELENOM, KRT19, SPCS3, FABP2, MAF, OLFM4, PARP15, CCL11, HLA-DPA1, RAB11FIP2, ATP8B1, PLN, FCGR2B, DERL3, TXNDC11, HSPH1, PCK1, TAGLN, LGALS4, ENG, LLGL2, MMP9, IL17A, EMB, SPON1, CLDN15, FCGR3A, CYP3A5, HLA-DQA1, LAG3, MYL6, TNFAIP2, LDB2, GBP2, CPM, MAP3K20, ACKR1, SLC25A5, CTSC, PPP1R12B, CHP2, ATP6V0A2, MS4A1, RETN, ATP4B, SI, RASSF6, CXCL3, CYSTM1, CXCL8, CACYBP, ZKSCAN1, IRF8, PARP8, TLR10, ACSL5, ARHGAP18, GOLGA4, TGFB1I1, CAMK2N1, MMRN2, ACTG2, FGF14, FOXP1, CPA3, ITM2C, CFH, SEC11C, TLN2, CBR1, ACP5, ADH1C, REEP6, MT-ATP6, PPA1, GZMB, HPGD, TTN, ZNF331, ALOX5, OLR1, CMBL, PMP22, FKBP1A, FXYD5, PTGER4, INF2, MZB1, ABRACL, FABP5, CXADR, HADHB, EHD4, GIMAP7, GPX1, ERN2, PHLDA1, JUN, CAPG, SLC40A1, CAMK2B, RPS23, RPLP2, LCP1, CD55, GPR65, GPC6, CNN1, CCL20, CD40, LY6H, ADGRG6, LTBP1, CRIP2, S100A10, TNFRSF18, SCG3, FCRL5, AOC1, GALNT3, CLDN18, MYO1A, CD36, DCXR, TCF21, DGAT1, GSTA2, AHNAK, IRAG1, C1R, FCN1, ERBB3, TESC, FAM3D, ARL15, MT2A, RGS1, BGN, CD48, SMIM14, IL7R, A1CF, JAM2, MS4A7, TEAD1, VAMP5, SLC14A1, MEI1, HTRA1, STK17A, SDC1, ID1, REL, CD69, ERP27, CLDN7, INPP5D, RGS13, NR2F2, GAPT, NEXN, PRKAR2B, UQCRC1, BCL2A1, UQCRH, ITGA6, LDHB, GC, MYL9, ARID5B, LIMS1, TPSD1, MUC5AC, C6orf58, PGC, RPL21, VPREB3, MCAM, IFNG, COXFA4, CA2, PFN1, NET1, AKR1C3, CD93, LAMC1, TMSB4X, ADAM28, TRPA1, PLAAT4, CHMP1B, HSPA8, POU2F2, GJA4, SEMA6A, STOM, GFPT1, TMEM176B, CD96, NOSTRIN, ATP4A, S100A14, CPE, P2RY13, GALNT6, ALOX5AP, NDUFB9, FCGRT, S100A9, ATP6V1F, HLA-DRA, ENAM, CITED2, GCNT2, MAGI3, S100A11, SLAMF7, ELK3, PHTF2, PDLIM3, S100A12, PDHA1, PPIF, CD3G, BLNK, MYO15B, FBLN1, PDE5A, ENPP2, ARFGEF3, C16orf89, GCSAML, HOPX, IER3, IRAG2, SIK1, CD3E, GUCY1B1, GLUL, FTL, CAV2, SRSF7, ATP1B1, PTPRE, FOSB, SH2D2A, CTSK, KLF2, DNASE1L3, GNG11, CXCL2, LTBP4, OSBPL7, MITF, RRAS, MYO7B, FYB1, MYADM, STX3, GNPTAB, CLDN3, COX4I2, PLPP3, COL5A1, CTSE, EEF2, MRPL41, NBL1, MT-ND5, NHERF2, TPM2, CPA2, SEL1L, B2M, APOA1, HSPA1A, IL33R, KCTD12, CRBN, TMSB10, IGFBP4, CD84, DUSP4, GPRC5C, S100A8, SCG2, PCDH17, ATP5PD, BTG2, CLEC2B, POSTN, TMED6, PDK1, VIM, A2M, HMGCS2, C1orf162, RNF213, TSPO, TST, FRZB, RARRES2, ERG, EZR, PDE4B, LIMD2, PDZK1IP1, PLVAP, TMEM154, COX6B1, CLDN4, PRSS8, SAT1, FCER2, KCNQ1, GMDS, PTPRZ1, COX6C, HMOX1, LGALS3, POU2AF1, SYT4, TSPAN1, AGR3, PALLD, C1QC, SULT1A2, PLD3, RBP7, PTGDS, RIPK2, TPSAB1, ADA2, CCL3, TPH1, ITGA4, PIK3C2G, NR4A3, GPCPD1, RCAN2, ATP5F1B, RPL23A, CCRL2, GPER1, COXFA4L3, RNASE6, TSPYL2, TPM1, CD28, FPR3, FUT9, CST3, TXNDC17, FGL2, PPP1R14A, CHGA, TIMP3, NPW, ARHGAP21, SLC45A3, GBP4, RBP1, CD22, CEBPB, FAM167B, SOD2, FTH1, PFKFB3, CD59, SMIM24, COXFA4L2, MT-ND2, HSP90AA1, TM4SF4, LIPA, IDH2, VWF, ERO1B, HEPACAM2, NFKBID, SRRM2, PCLO, ATP5ME, TFPI, REG1A, PTPN22, ETS1, PPP1R15A, JSRP1, NPC2, SRP14, MYLK, TM4SF18, PODXL, DCN, TYMP, C1QB, SERPING1, NR4A2, MT1M, PGA4, S100A1, FCRLA, TFF1, EPCAM, ADGRL4, CD19, MS4A6A, GPX3, MAP1B, TMT1A, LMOD1, CSRP2, DEPP1, ZFAND5, HSP90B1, PRDM1, MS4A2, ATP5PB, PMAIP1, HLA-E, S100A4, LUM, AEBP1, ADGRF5, LPAR6, DDT, CD2, GATA6, ATP5MJ, NDUFA6, RASSF4, SERPINB9, MT-CYB, PDIA2, HSH2D, CD44, RALGPS2, BMP4, GKN1, PLAUR, PYCARD, SMIM11, COX6A1, SLC2A3, GPR155, SPAG4, CSF3R, UQCR10, EMP3, LGALS3BP, RNASE1, MSMB, PI16, TXNIP, SEC61B, GALC, GNAI2, RHOC, ATP5MC3, CTNNAL1, DAB2, LYL1, EHD2, TFF3, SLC9A4, HERPUD1, GLIPR1, PTPRCAP, RBPMS, AQP4, ACTB, RUNX3, OAT, H2BC12, BCAS1, ICOS, MFAP4, GPT2, COL4A1, SERPINF1, CLEC14A, SLC12A2, MADCAM1, ATP5F1A, APP, KLRB1, PCK2, COX17, ABI3BP, COL14A1, AHI1, IFI6, THEMIS
Column: mmc2.xlsx-Sheet1-Unnamed_1

Genes (1474): CEP85L, EOGT, RBM7, ACCS, PHF20L1, MFN2, KCNJ15, ABCF1, TES, CPEB4, PACSIN2, TOR3A, MTURN, SLC41A3, MARVELD1, SLC26A2, DCP2, PEMT, SLC35E2B, TTLL3, SFMBT2, RCC1L, CASP6, MED11, ASB7, RHOBTB2, EDEM3, PARVB, SYK, DHRS7, UBXN7, ABLIM2, NUDT18, ZDHHC24, CPSF1, LY75, TMEM87A, NSF, PPP2R5D, HEXA, TRIT1, SPINK1, ZNF841, MIDN, IRX2, SNX25, PPP1R13B, PPP2R2A, ANKFY1, SORD, CCDC170, POMZP3, RELCH, EMC9, CRIM1, ZNF415, SBSPON, DCDC2, MARS2, ALG1, PHB2, TESPA1, JAZF1, SERPINA4, ZNF436, DTD2, ATP23, ZNF181, SFTA2, ARHGEF19, DDX59, DEFB1, PRPF4, PDIA2, LAMA3, UTP20, DDAH1, TTN, TFB1M, PES1, OAF, MRPL18, NIBAN1, SVIP, UBA5, CDC34, NDRG2, GALNT2, MIEN1, DDX5, ZNF793, GSTM2, TLN2, DDHD1, LMLN, SLC37A1, PHTF1, LEMD2, PASK, FN3KRP, SETD7, GSDMB, GSKIP, ZDHHC2, UBN1, MICU1, NFATC2IP, KCTD1, SCN9A, ARHGEF37, FAM149A, GAPDH, INPP5A, AKR1C2, MIER3, MORC3, CYP4V2, B3GNT3, MBD1, H3-3A, AKAP7, PPP1R14B, FAM107B, REXO1, CIRBP, COX7A2L, ANKS1A, AARS2, AGPAT5, MATR3, EPM2A, POLR2J, AOC1, ZFAND2A, THBD, RPS3A, RPS9, KCNS3, ARMC6, PRR4, PTGR2, WDR46, IMMP2L, CMTR2, ADA, ALDH1L2, NEU1, HLA-DRB1, GSTA4, TMCO1, MOB2, CLCC1, CLIC6, DDX51, PEBP4, ANKS3, SRR, SLX9, MPC1, TUBGCP6, SPG21, CLU, HLA-DPB1, AK4, UBXN6, GHRL, SDHAF3, GSTT1, CMBL, MR1, TTC7B, TMC6, CDH13, SNX7, TRIM4, GOSR2, IFT25, PSORS1C1, CTC1, RAB34, SLC4A4, ZNF561, MZB1, CYBRD1, VIRMA, METTL14, TLCD3A, STIP1, GCFC2, HMGXB4, PKHD1L1, EVPL, ARL14EP, MAPDA, S1PR3, RRP7A, RBM38, MAF, ID4, EEF2KMT, PTPN4, NDUFA10, TIMM10, AP1AR, AFF3, CYP4B1, C5orf15, GADD45G, ST7L, ZNRF3, GC, TUBGCP4, POPDC1, USP22, ARAP1, CHKB, ADAM28, SLC43A1, FIZ1, EXTL3, RPS16, NSMCE4A, COX11, BARD1, RFC5, ZBTB25, FAM3B, PRSS16, FBXO8, WARS1, RHOQ, ANAPC13, ATF6B, PIGQ, ZSCAN16, PEX6, STAP2, ZRANB3, SEPTIN9, MMP1, TGFBR2, CBR1, UNK, GATB, DTX2, LARP6, BBS4, WDR55, HLA-A, NDUFS7, MOB3A, IFFO2, ACP6, AEN, CKAP2, MSLN, NREP, APP, GSTM1, TBCD, MAN2C1, ACTG1, CHD3, SMIM20, SCAF8, UQCRQ, USP3, KCTD9, NOL11, RMC1, DZANK1, ACSF3, BANP, POFUT2, SERP2, ABRAXAS2, CDCA7L, PLOD2, THOC1, RAB13, FLRT3, STX18, ZNF821, ADH1C, SLC25A26, IFNG, TPD52L1, FAM167B, HARS2, MAB21L4, STXBP6, MDC1, LIAT1, C4orf33, PDIA5, TNF, NMRK1, ETHE1, MAP3K21, PHLDB3, SLC9A8, MED7, PHF2, AKIP1, SUMF2, MTHFSD, AHNAK, CPPED1, OGG1, PRICKLE1, THAP8, COX6A1, SAFB2, BCAS2, DORIP1, DAXX, CAPN2, SEMA4G, RPSA, DNAJB9, ATP6V1D, GMPS, FLYWCH1, HGD, QKI, GBP3, NCOA4, GRHPR, GGT1, BIN3, CXCR4, SAP30, PTP4A3, NSMCE2, HLA-F, SLC1A2, POLH, HDLBP, TPP2, TRIM5, TTC32, ACAA2, FBXO27, AGPAT1, GPR160, BCR, MXRA7, ZC3H3, IDUA, EXO5, ZNF486, CANT1, CAPS, SEPSECS, DPP7, RWDD2B, FXYD5, ST6GALNAC1, RASA3, C6orf47, AQP4, ARHGAP10, SEMA3C, ZNF701, CCHCR1, DUSP14, AKAP9, C12orf75, TMEM176A, FADD, GORASP1, NKG7, POLR3A, TCIM, HACD1, DCTN5, MZT2A, APOM, EIF5A, NUDT7, BMP4, DHRS1, NDUFS5, EIF3C, ADHFE1, UBAP2L, CSTA, RPL10A, ARHGDIG, PRDX5, NIPAL1, LAPTM5, TRIM23, ZNF626, ACOT4, CADM4, CCND2, SCRN1, EIF2AK4, TBCK, GID8, HOMER2, TNRC18, ST3GAL3, RPS18, XPO7, TMED6, BATF, CEP192, TTC23, ACYP2, MAPK9, HPS4, GSAP, HIBCH, TAPBPL, STARD13, EPSTI1, THOP1, TOMM22, TRMT1, WDFY2, CCDC50, SLC39A1, TNPO3, HSPA13, S100A16, FLOT1, CERS4, COTL1, FSIP2, TNFRSF10D, MYL9, ZNF552, POU5F1, BLOC1S4, TTC19, GSTA1, MIX23, C12orf57, KCNK2, SMPD4, TULP4, GRAMD1B, CLN8, WDR83OS, ANKRD50, NPHP3, SSBP4, KLHL21, CIAO2A, PPIE, FASTKD3, CHAF1A, POLRMT, ATXN7L1, RAB11A, ZDHHC7, PDIK1L, PPIA, POT1, WDR1, ZG16B, SLC7A6, ARHGEF38, EMP2, MYL5, GIT1, ADA2, SKIC2, TMEM9B, EID2, PCP2, ATM, RDX, NUDT9, TMEM45A, IMMT, ARHGEF18, ETS2, CCDC117, PDCD7, ULK3, CTBS, UVSSA, CEP164, PPP1R18, GCLC, RAB15, RSU1, ICE2, ATL3, TMTC2, ANO6, MCM6, OSCP1, ZNF266, NDC1, BTN3A2, TMEM63B, BRWD1, TAX1BP3, DDX11, CAT, ZBTB22, SEC61A2, PAPSS1, BLTP3A, C15orf40, SLC44A3, PPP1R3C, ZDHHC20, FASTKD1, METTL2B, NIPSNAP2, NBEA, GABARAP, CPNE1, GABRP, SPINK5, FUT8, ME2, XRRA1, PLEKHB1, ACOT13, UFSP2, FAM171A1, HPGD, ZNF232, ABCC3, GET1, IQGAP1, ATG16L1, SDAD1, STC1, TPGS2, RNF39, RPS6KC1, STMP1, TNFRSF11A, ODF2L, QSOX1, METTL27, RSPH1, PPCDC, ERCC1, SYNGR2, NDUFV3, SMPD1, ZNF880, DDX27, FBL, SH2D4A, RBM6, CTSH, FBLN2, IP6K2, SERPINA5, SLC1A4, ZNF274, ZBED4, VAMP5, GSTM3, NRGN, ZCCHC14, PIGP, PITPNA, MIDEAS, PSMB9, COA6, ENTPD5, TMEM245, AK9, MLYCD, STYXL1, GID4, RAB38, PLEK2, ZNF557, SULT1C2, GPR180, ZNF322, TIAM2, MYO5B, STT3B, ZNF334, ST3GAL4, RTTN, OAS2, VPS33B, S100A14, HSD17B12, SULT1A1, GALC, PDLIM2, TNS3, SYS1, DUOX1, NAPG, ZSCAN18, PARP16, RPL32, MX2, MGA, HACL1, FBXO45, AP3S2, ZNF93, FEM1A, GPATCH2, EDRF1, FAM114A1, HAUS5, CAMLG, SFXN2, CCDC61, PRR7, STAU2, RBAK, WDR81, GADD45A, NOPCHAP1, RPL17, MRPL35, SARS2, POLDIP2, TRIP11, USP36, MMS19, IRF2BP1, TUBB, TTF2, RARRES2, TCEA3, ZNF789, SNRPC, RPL18A, TPI1, TRMT44, H4C11, APLP2, CMTM7, FBXO28, PROSER2, UBALD1, MRPL42, ZNF85, AGA, EMC8, MRPL43, RIPOR1, GPX7, KLC2, NIP7, LRRN1, TOMM7, FAM50B, STK32B, PTTG1IP, ZNF808, NDUFA12, LRRC17, TTC8, TMEM50B, GDE1, AEBP2, CRELD2, SORBS2, HLA-B, NHERF2, TMEM144, LMNB1, AIF1, GLB1, HTRA1, WDR19, RGS19, HFE, DGKD, GPATCH4, CASP2, EIF6, UBIAD1, COL18A1, KRT10, NUP58, DRC8, ERV3-1, ZNF765, EYA2, HLA-DQB1, ACAT2, TTYH3, CGNL1, ATAT1, ATP1B1, SNX11, USP15, FRAT2, CSTB, RBP7, NPIPA5, STX10, SH3YL1, CDKAL1, ZNF100, SLC22A17, COG6, CCDC93, VWA8, SLFN5, ZNF180, RASSF8, ERAP1, DHFR, RNFT1, LRIG1, ACACB, AFAP1, UROS, HLA-C, EEF2, NAP1L5, WDR20, MYO15B, NR1H2, PEX19, DYNC2I1, ANGEL2, MIS18A, LAMB3, DHTKD1, EIF4E3, STEAP2, LINS1, DZIP1L, CNOT4, DHRS4, RETSAT, TAF4, METTL13, ITLN1, M6PR, STRN4, FICD, ENTR1, ATXN7L3B, SLC36A1, SURF4, MRPL21, TRIP10, MYC, CALHM6, ASAH1, CTSS, ELP5, ZNF846, ZNF429, CAV2, TMEM220, ZNF718, GGT7, PEX7, MGMT, JRK, SURF1, CSNK2A2, ATP5PB, ING1, CAPRIN2, PLTP, DHRS4L2, ATP9B, LSG1, CD320, FER, SPAG1, DPP9, NADK, RBM19, NME7, PEA15, TSPAN17, TLE2, ATXN1L, CDC42BPA, IL18R1, AMN1, TSPAN5, PAK1, NHSL3, ANAPC2, BORCS7, DECR2, CHMP1A, GIMAP7, LGALS4, FGL2, ZNF827, GABBR1, CPA3, CCDC149, DNAJC27, LDB1, FADS1, NUP50, PRKACB, NTPCR, TRMT61A, C17orf58, XPNPEP1, ERAP2, PSCA, SLC15A4, RNF32, RPL8, RHBDD1, NLRP2, RNASET2, HABP2, CTSW, GLB1L, TPM2, SMDT1, IFI16, PRDX3, DUOXA1, CFAP91, FAS, TUBGCP3, DAP, IGFBP5, TMEM131L, RPS26, TRNT1, PRXL2A, ARL3, ACOX3, CA12, TSPAN15, ITPR2, SPSB2, GOLGA8A, NPIPA1, CARS2, RWDD4, ALDH9A1, THOC5, TAF1C, KLHDC4, DUSP28, IL1R1, MIB2, SMARCD3, MAP4K4, RPL39L, LIG4, ACAA1, ALKBH2, SNX29, ZSCAN31, SDR39U1, CRACR2B, TRIM44, STK25, NIPSNAP1, ECT2, PPP1CA, PLEKHM1, RPL36, REG1A, GSN, TBC1D2B, MAX, RPS10, ARMC9, TTLL1, H1-0, S100P, BAALC, IFITM1, ZNF175, PPP2R3C, GAA, FCGBP, UBE2S, SLC45A4, NUDT3, ANGEL1, CARD8, TMEM184A, DNAJC17, TAF4B, EPHX1, GGACT, ALG3, NUDT2, AGER, YTHDF1, CNOT8, GRK4, RARS2, EIF2B5, AMZ2, HSD17B11, HEATR6, AGAP1, TSPAN32, DEGS2, SELENOW, LRRCC1, PYGB, RCC1, FAM117A, ZNF134, HLA-DQA2, DYNC2LI1, CAVIN3, NDUFA9, C11orf24, ELOF1, CLTC, TNFRSF10B, UQCC2, TIPIN, APIP, UMAD1, AKR1C1, SMIM24, EDARADD, PCSK7, TRIB2, TDG, S100A10, PPP4R1, NAT1, ZNF578, MUC5B, NMT2, MTMR6, ZNF440, MYRIP, STK10, MCM2, PPARGC1B, PRDM15, BCL2, B4GALT5, DUS3L, ATRN, ARHGEF40, RPL29, KLHL9, HLCS, PGAP3, EPDR1, ZFPM2, SHMT1, ORM1, CEP170, IFNAR2, NRSN2, TCEANC2, SLAMF7, THNSL2, SIRAL2, RPL12, ENOSF1, EDEM1, ATP5IF1, SAP30L, PRSS23, SRSF3, SLC35B3, STARD5, PSD3, DNAJC15, ZNF525, ITGB3BP, CYP4F12, ZNF670, PLLP, PTGER2, ARHGEF26, MIF, SLC28A2, PUS1, DUSP4, MICOS13, HSPA1B, TRIP6, CENPN, ZNF616, WDR26, RASL11B, FUT2, BUD13, MDH2, CASP7, HS2ST1, FAHD1, TRPM7, PCYT2, ERC2, PDGFC, LIN7B, VAPA, LYST, CHLSN, MAVS, KLHDC10, SNPH, KCTD18, ZNG1B, LMAN1, TNK2, ALDH3A2, WASF2, COX6B1, PSMB2, PREPL, ZNF677, VPS37C, RER1, TLR3, MRPL52, DENND6B, ZNF586, WASHC3, PCM1, HOOK2, TAGLN, IDH1, RIN3, CYP4F11, BID, PPDPF, OSBPL3, CAPN12, SMOX, REEP1, SHLD1, HLA-DMB, KIAA1217, HLA-DPA1, RECQL5, LCMT1, APOL2, NOTCH4, NAXD, FUT9, MAP7, CSGALNACT2, CCZ1, MFAP3, TIMP2, TRIM31, ZNF493, MAP9, GNG11, ZNF574, ELOA, NAPRT, URB1, CEP43, CDKN1C, CDA, PRMT2, WASHC4, RPA1, TRMT61B, RPTOR, TMEM80, SLC43A2, ERP27, MPP7, SLC12A8, ZNF468, MT1A, CHST14, CD3D, PLEKHG2, ST6GAL1, TICAM1, TRAPPC10, HIC1, HSPA8, VIM, ANKRD65, B3GALT4, PTK2, PALM3, CYP3A5, TMEM63A, CLP1, CC2D1A, NUCKS1, GEMIN5, TSFM, TBC1D9B, MTRF1L, TMEM150C, BMS1, EML4, ANKIB1, ABITRAM, PGAM1, GPX4, TMEM184B, ADGRG1, SIK3, CENPU, ENAH, SPEF2, SLC35E4, JHY, MAG, REG3A, RPL36AL, CUL7, ATPSCKMT, NFKBIA, PARK7, HMGXB3, LNPK, SLC12A9, NHLRC3, KNL1, PPP1R21, PBLD, NMB, MLPH, QTRT1, CCT6B, PANK3, PICK1, KNOP1, LTBR, C1orf198, DNAJC21, ZDHHC5, TUT1, CDC42, MTG2, MTFR1, PALB2, MPHOSPH10, SDC1, VSIG2, NT5C3B, HLA-DQA1, ZSWIM7, CD44, MICA, MORN4, IKBIP, WIZ, DCAKD, MRPL34, SPATA13, ANKRD22, NPLOC4, GAMT, NFATC2, ZNF700, CARD10, ERCC2, CAMKK2, RIPK1, CSF1R, MYOM2, LMO4, SLC29A3, PLAUR, MGST2, SCO2, SMYD3, EMB, LIPH, ARCN1, ZNF407, PRXL2B, KYAT3, NBL1, SELENOM, ANK3, NET1, TRIM39, ACAD9, IRF8, CLSTN3, FGFR3, NLRP1, SUCLG2, MGST3, SYNGR1, IFT46, POPDC3, DOP1B, EXD2, BORCS5, HACE1, ZKSCAN5, TSPAN8, CTNNAL1, PNRC2, MFSD12, COG2, MT1F, TK2, SUDS3, PLGRKT, CHSY1, GRSF1, RGS14, HLA-DRB5, RCCD1, RCN1, MAD1L1, MOSPD3, TM7SF3, HLTF, ATP5MJ, PKP2, MYSM1, ENDOV, RAB6A, RPL4, STXBP3, STARD4, C9orf72, TSLIG2, PSMD2, PLIN5, GTF3A, MTERF2, CAPN13, ELOB, ACADSB, MAML1, XAB2, GGH, SPRY4, RASIP1, PUM3, LITAF, ANKRD36, PRSS21, DYRK1A, FRAT1, ZFP64, SCCPDH, CHURC1, CKMT1A, NFKBIL1, NQO2, SLC25A35, FRMD4B, CUL9, ATP6V0E2, SRD5A3, TFPT, SERINC2, SIDT2, EPHX2, SETD6, COPS7A, GUSB, FERRY3, NDFIP1, POSTN, NFYC, SH3TC1, DENND10, HNRNPA1L3, WRAP73, GSTM4, MOV10, ITGA2, CD151, TNKS2, JADE2, SETD9, CSNK1G2, TFF3, ZNF551, PEX11G, TPP1, PRR13, NCOA5, TRAPPC2L, ARHGEF17, ZNF444, SLC25A13, SPP1, CFL2, BRD1, ZNF506, PCGF3, MTARC2, SPTSSA, PSME3IP1, SYPL1, TAGAP, TNRC6C, RAMP1, RFC3, NOSTRIN, ABCD3, MT1E, TCHP, SPNS2, CRCP, TREH, ZNF141, GTF2F1, TIMM10B, PDE4C, PLPP6, CTU2, PSAP, TIMM29, CAPG, TPD52, MBP, PCCA, CD59, ZNF839, CPAP, TCF19, PLAAT2, PYROXD2, GART, FXYD3, AP2A1, DRAM2, FZD5, MSMB, NUCB2, ERAL1, HOPX, UBXN8, FAM149B1, SLC17A9, FGR, PARP11, PPP2R1B, ANTXR1, WFDC2, ZNF780A, ANKRD36B, GRPEL2, RSL1D1, CHFR, DPH6, GPX8, FUCA2, SLC44A4, MCM8, BACE2, PMS2, ZNF117, PREX1, ULBP2, ZNF615, SOSTDC1, PLPP2, PTPRN2, NR4A3, RAB3C, TCF20, NAT9, TCN2, KLF3, ZNF532, NUDT14, OSBPL7, EIF3A, MSH6, EEF1A1, MBOAT1, RNASEH2B, HTATIP2, HEMK2, SFT2D2, YBEY, IMPA2, POLE4, C19orf33, ZNF69, SCD5, FBXW4, GALNT3, DOCK6, ABHD11, SHISA2, FAM227B, SLC52A3, RGL3, GYS1, PPIL1, SINHCAF, MZT1, TOX4, RPL9, CSTF2T, UPK3B, RNF152, HELZ, CDK18, NT5E, C11orf21, GUF1, EGLN1, ANXA5, LPAR5, ZNF430, SWT1, MPC2, ACER3, ATF1, GLOD4, ANGPTL1, KNTC1, SLC4A2, ZNF844, TSPAN9, UBFD1, PDIA6, CLEC16A, CNOT6, GRK3, ENDOG, PYCR1, SLC9D1, EEFSEC, VEZT, EMC1, ANO1, EFCAB13, MVP, P2RX4, CCZ1B, SMPDL3A, CCDC122, EHF, NCLN, BTNL9, PTGER4, DDT, TJAP1, TBC1D1, TESC, MCCC1, ARLN, MRPL36, UGDH, GSTP1, LCOR, RELB, HACD4, UCHL3, OMA1, FASTKD2, HAGH, MIA3, NDUFAF8, LMAN2L, VRK1, PIWIL2, STK39, GCC1, KIAA0930, CSGALNACT1
Column: mmc4.xlsx-Sheet1-Unnamed_2

Genes (17): JRK, LY6K, SKIC2, MUC1, HLA-C, PTGER4, H4C11, HFE, PSCA, HLA-F, HLA-A, TTC33, RNF39, THEM6, APOBEC2, ANKRD50, ZSCAN31
Column: mmc7.xlsx-Sheet1-Unnamed_2

Paper: PMC12008807
